Paper: PMC7152898
Source: Rummagene, which extracts columns of genes from supplementary tables. Genes are given as human symbols even where the study used another organism, and not in the table's order.

Column: main.nxml--Gene_functions
Genes (19): ALDOC ANGPTL4 ATG5 BECN1 BNIP3 BNIP3L CEACAM1 CEACAM6 CEACAM7 FOSL2 HES1 HMGB2 HMGB3 LOXL2 MAP1LC3B NDRG1 PGK1 SQSTM1 ULK1
